Paper: PMC1557811 (part 4 of 7)
Source: Rummagene, which extracts columns of genes from supplementary tables. Genes are given as human symbols even where the study used another organism, and not in the table's order.

Column: nar_gkl529_gkl529_Supplementary_Table_1.xls-Chrom11_G4-HGNC
Caption: [Supplementary Material]
Genes (753): PTGDR2 CREB3L1 IGHMBP2 OR4A47 POLD3 OR51V1 CHRNA10 DIXDC1 ZPR1 NUP98 COMMD9 OR5A1 ACAD8 MS4A1 HTATIP2 GAS2 TESMIN OR4D11 PSMA1 ZDHHC5 ABTB2 PARVA CASP1 MYO7A POU2F3 OR8D1 ALDH3B1 VWA5A BAD OR4C6 PDGFD POLR2G TCIRG1 PANX3 ARL2 OR4D6 CUL5 SLC22A6 HTR3B OR5T1 PTPRJ MED19 P2RY2 OR51G2 OR10S1 OSBP OR8H2 CWF19L2 DUSP8 OR51B5 OR56A4 SYT13 MMP20 PDHX ZFPL1 TMPRSS5 OR52A5 SC5D EI24 OR5W2 RAB6A OVCH2 TPH1 TSG101 PRDX5 DCHS1 TUB FEN1 TTC17 P4HA3 PGR CXCR5 FAR1 LDHAL6A POU2AF1 FGF4 MRPL23 MCAM MMP7 BRMS1 DENND5A ELP4 CAVIN3 LTO1 MYOD1 CHEK1 ATM PKP3 COX8A FTH1 OR52N1 RBM7 DENND2B CD59 ALG8 RELT PPFIA1 OR52E2 FDX1 DDB1 CTR9 OR8H1 OR5A2 DKK3 PGM2L1 SLC22A11 ANO3 STIP1 SLC3A2 EXT2 RCE1 OR52E5 SLC5A12 TBX10 RNF26 SSH3 ZNF215 SCGB2A1 WEE1 SCGB1D2 HPS5 LSP1 KCNK7 RCOR2 OR6M1 FLRT1 KDM4D OR56B4 TH FGF3 CTTN B3GNT6 OR52D1 GALNT18 ACP2 OR5T3 PANX1 GPR152 NRXN2 MS4A6A ROM1 OR52A1 FOLH1 GPR83 OR4C15 UCP2 TREH TMPRSS4 ARAP1 FEZ1 LRFN4 INPPL1 CSTF3 SLC15A3 PPP1CA RELA CABP2 OR4D10 CFL1 SORL1 PIDD1 SIDT2 NRGN ASRGL1 MMP26 SYT9 NDUFV1 SLC29A2 OR10Q1 GTF2H1 KCTD14 ADAMTS15 MAPK8IP1 OR51G1 CCND1 OR51I2 NRIP3 DGKZ OR6X1 PIWIL4 KBTBD3 OR2D2 SAA4 OR51M1 HSD17B12 FOLR1 ART1 LMO2 TIMM10B GRK2 ANO5 OR51L1 FNBP4 OR5M8 NAV2 STK33 SPA17 TSSC4 ACAT1 PHLDB1 NXPE1 BACE1 ANGPTL5 RRAS2 IL18BP MRGPRD ARHGEF17 SYTL2 OR6T1 ZNRD2 HSPA8 AMOTL1 ACER3 POGLUT3 STX3 CSRP3 GRIK4 TUT1 KIRREL3 OR8J3 FADS3 IRAG1 OR51B2 OR2D3 GPHA2 DLAT CD151 CNTF CTSD APLP2 SCT PACSIN3 HBE1 APOC3 SLC35F2 OR51S1 RAG1 ARHGAP1 CIMAP1A OR5M3 SLC17A6 TECTA OR8U3 CDCA5 PTH MRPL17 OR4D9 SAA1 TIGD3 CDC42EP2 OR5T2 FADS2 TRAPPC4 GANAB THAP12 ZNF143 LIN7C LYVE1 RBM4B STX5 OR4C11 OR5P2 ARRB1 FOXR1 PLEKHA7 SLC22A12 NELL1 OR52N4 OR51A7 NAALAD2 CD3E ABCC8 RPS6KB2 PTDSS2 TIMM10 SCGB1A1 ETS1 MS4A8 CRYAB KBTBD4 MAP4K2 OR52R1 PRSS23 OR8K3 PLAAT2 ALDH3B2 BIRC3 MTA2 CST6 LMO1 NDUFS3 CNIH2 ZP1 MMP3 ANKK1 CRY2 HSPB2 USH1C OR51E2 MRGPRF FKBP2 DDB2 AP2A2 ROBO3 C1QTNF4 HMBS CALCA EFEMP2 FYRD1 OR52N2 OR5B3 KCNK4 OR52N5 OR5M9 BCO2 VEGFB FLI1 CAT ST14 APOA1 EEF1G FUT4 SIPA1 SSRP1 AIP COPB1 SPTBN2 TPCN2 GUCY1A2 DRD2 CYP2R1 DGAT2 RDX PDE3B NECTIN1 PIK3C2A API5 ATP5MG ALX4 SLC36A4 GAL OPCML POLA2 KCNE3 SYT8 DDX25 OR10A6 ART5 STT3A MYEOV TSGA10IP INS PCSK7 OR10A4 RAD9A BIRC2 HBB BDNF OVOL1 TRAF6 EHD1 OR8J1 OR51T1 NLRP10 OR52K2 TRIM29 OR4C3 OR4S1 LPXN OR4D5 FCHSD2 CD3G OR8A1 OR56A1 ABCG4 PLAAT4 TPP1 OR4X2 FZD4 F2 B3GAT1 EPS8L2 MTCH2 PHLDA2 MRPL16 OR51B4 CD44 PSMD13 RPL27A SMPD1 PITPNM1 CAPN1 NLRP14 SF3B2 PICALM RRM1 OR4A15 NUP160 ARHGAP20 MS4A2 OR5F1 CHST1 NFRKB OR52K1 BEST1 ELMOD1 OR52W1 LDHA RNF141 RTN4RL2 SYT7 SYVN1 OR10G4 OR52E4 RAB30 TRIM44 PPP2R1B PRRG4 TSPAN4 ESRRA RTN3 OR51B6 OLFML1 SHANK2 OR10AG1 TRIM21 STIM1 ZNF214 CASP5 THY1 SNX19 OR5B2 MRE11 FGF19 FOLR2 PRDM10 ALG9 HYOU1 CNOT12 RAB38 JRKL PHOX2A CCS MMP27 SIK2 PAK1 CTSW DDX10 CAPN5 P2RY6 DSCAML1 OR8I2 LDHC MDK RAB3IL1 OR5D13 RAPSN OR52M1 ZW10 OR51D1 ESAM SLC43A3 SLC43A1 MS4A6E TRIM3 MS4A3 USP2 OR10A2 IGF2 CCKBR OR5AR1 PYGM OR51F2 SCGB1D1 SYT12 EIF4G2 WT1 MRPL21 OR5AK2 PRG2 MS4A12 CASP4 SLC25A22 RNH1 RAB1B PLEKHB1 DCDC1 C2CD2L MS4A4A NOX4 OR5P3 DPP3 OR5AS1 CHRM1 CD248 MRPL11 GRIA4 OR10G8 MICAL2 TSPAN32 WNT11 KCNJ1 OR5L1 OR9I1 TRPC6 PRCP RIN1 PPP2R5B UCP3 OR8U1 OR5J2 LGALS12 POLD4 SCN4B RPLP2 SLCO2B1 PDE2A PLCB3 SLC35C1 B3GAT3 UBE4A CD82 OMP OR4A16 FIBP SPON1 MTMR2 OR8B8 TEX12 CTSF FAU NUDT8 TCN1 RSF1 ZDHHC13 CHKA CHORDC1 TAF6L ARHGEF12 NPAT OR8K5 GAL3ST3 KMT2A OR4S2 OR8D2 THRSP CABP4 ARCN1 BCL9L MMP12 TMEM45B SLC6A5 PEX16 NDUFS8 HRAS RPS25 PKNOX2 OR4X1 MS4A7 MMP10 GAB2 ARFGAP2 CALCB OR10V1 ACY3 POLR2L PC IRF7 FOLR3 OR8B2 OR5AP2 ELF5 UVRAG RHOG ACRV1 CYB561A3 SERPING1 FOSL1 OR6Q1 METTL15 SLC1A2 RAG2 TYR FSHB OR9G1 RPS6KA4 RPS13 OR1S2 SCGB2A2 OR4C16 OR5D14 OR8H3 OR52H1 MADD CLNS1A SPI1 DCPS OR5B12 OR51Q1 TRPM5 ZNHIT2 DDX6 SLC37A4 CDKN1C NDUFC2 LRP4 ASCL3 FBXO3 CORO1B OR4B1 EIF3F MPZL2 OR9G4 RPUSD4 OR5D18 OR6A2 FANCF OR5AN1 UBQLN3 RHOD PACS1 SCUBE2 PAFAH1B2 IL10RA BTG4 OR52L1 ME3 OR9Q1 APOA5 TNNI2 BMAL1 DPF2 MTNR1B NR1H3 RBM14 SLC67A1 HIPK3 PTS MUS81 MOGAT2 MS4A10 CPT1A BET1L UBE2L6 TOLLIP TRIM51 EHF ZBTB3 NEU3 KCNQ1 CATSPER1 PPFIBP2 UNC93B1 RPS3 SCN2B KIF18A JAM3 TALDO1 MEN1 ARFIP2 IFITM1 OR1S1 PUS3 CDON SLC22A9 OR56B1 SERPINH1 PLAAT3 OR9Q2 TAF10 BARX2 PPP1R14B DRAP1 KCNJ5 OR8D4 ILK OR51I1 DHCR7 MAP6 KCNC1 TRIM68 TAGLN C1QTNF5 PNPLA2 MMP1 OTUB1 OR4C13 H2AX MMP13 AMPD3 NLRP6 SAC3D1 OR8B4 HBG1 AASDHPPT MMP8 ADM CDC42BPG FXYD6 MAP3K11 FADD OR8B12 VSIG2 GSTP1 CD5 AQP11 CTSC OR52E6 TIMM8B ASCL2 ADAMTS8 MED17 TIRAP OR4P4 BBOX1 HTR3A P2RX3 OR5I1 INCENP UPK2 GNG3 CARS1 MYBPC3 BANF1 USP28 LRP5 CD6 IFITM3 KMT5B YAP1 IFITM2 HPX IL18 FXYD2 DEAF1 KDM2A SBF2 PRG3 CDHR5 CNTN5 KAT5 NUCB2 ZNF202 MRPL49 ZBTB16 ZNF408 APLNR SESN3 PTPRCAP OR52I1 NXF1 PSMC3 RNF121

Column: nar_gkl529_gkl529_Supplementary_Table_1.xls-Chrom10_G4-Ensembl_ID
Caption: [Supplementary Material]
Genes (587): INA FXYD4 PAPSS2 LBX1 LRMDA UROS MPP7 CCDC3 ALOX5 PI4K2A EIF3A FBXL15 GDI2 CFAP43 SH3PXD2A LYZL2 GATA3 ZDHHC6 ADAM8 HSPA14 STOX1 PPRC1 MARVELD1 GTPBP4 FAM241B PIK3AP1 VENTX PKD2L1 HTR7 TMEM254 NEURL1 NOC3L GLRX3 TCTN3 HIF1AN PSTK ZNF511 ABCC2 HNRNPF PRKG1 PNLIPRP1 CUL2 ANAPC16 SEC61A2 MRPS16 ATP5F1C ZFAND4 SHOC2 PANK1 TRIM8 IPMK C1QL3 MMS19 TECTB ADGRA1 ACADSB LIPA OIT3 KLF6 RRP12 ACBD5 RPP38 SLC25A16 PRF1 GRID1 PROSER2 CABCOCO1 MYO3A RPS24 ELOVL3 ITPRIP CDHR1 PCDH15 VAX1 CNNM2 UNC5B FOXI2 C10orf67 IL2RA ANKRD2 KCNIP2 TSPAN14 CYP17A1 EGR2 NUDT5 CPEB3 NOLC1 NSMCE4A MLLT10 IL15RA SCD SEC31B HACD1 SORBS1 MSRB2 ENKUR TLL2 CASP7 MAT1A ACSL5 GJD4 HPSE2 PTPRE INPP5A ZMYND11 ECD MKI67 COX15 CHST3 FRAT1 LGI1 ECHDC3 BAG3 PHYH KIFBP CXCL12 STAM PLEKHS1 THNSL1 PRXL2A CALHM3 SLC39A12 FGFBP3 NDST2 SAMD8 BTBD16 NODAL SFXN4 KCNMA1 IFIT1 RHOBTB1 CYP2C19 TDRD1 ACTA2 ZNF37A MYOZ1 CALHM1 PDCD4 ZFYVE27 EDRF1 TIAL1 CALML3 DNMBP TNKS2 OPALIN ZNF485 ADO OGA CUTC FRA10AC1 CELF2 MXI1 MINPP1 SPOCK2 GSTO1 WDR37 TACR2 NKX2-3 PNLIP YME1L1 ADRB1 SLC16A9 ABRAXAS2 MCM10 HPS1 C10orf53 ABI1 RET CDH23 NFKB2 UBE2D1 LCOR SYCE1 SFXN3 SEC24C FBXW4 SLK CCNY CYP2C8 PBLD CYP2C18 CCNJ GAD2 HERC4 CUBN SLC29A3 ANKRD22 LDB3 CDC123 NRAP ZNF33A AKR1C3 PFKP AVPI1 ANKRD26 GOLGA7B ZNF503 DHTKD1 NANOS1 WASHC2C SUFU WAC ENTPD7 MMRN2 SFR1 PDZD8 ZDHHC16 PHYHIPL SFRP5 SHTN1 CALHM2 FRMD4A TMEM236 CPN1 ZNF22 FAS CFAP58 PPP1R3C ADAMTS14 NUDT13 GRK5 OPTN PRPF18 PSD MYPN FAM204A RAB11FIP2 AFAP1L2 TYSND1 ACSM6 TAF5 ANXA11 PTER DUSP29 ANK3 HKDC1 PITRM1 PDSS1 CTBP2 ST8SIA6 EPC1 DDIT4 LARP4B TACC2 CRTAC1 UCMA ITGA8 HPS6 LRRC18 HMX2 SMC3 SMNDC1 RBM17 RTKN2 VTI1A GOT1 UBTD1 LYZL1 FFAR4 FHIP2A CISD1 SLF2 MTPAP WDR11 ZMIZ1 DCLRE1A RSU1 NPFFR1 PALD1 BLNK NPM3 CDK1 SEPHS1 SVIL TUBGCP2 CHAT VDAC2 FAM13C RPP30 ARL3 SAR1A PPA1 VSIR AKR1C1 TCERG1L ADARB2 MGMT ADRA2A PTEN ITIH5 PLXDC2 ADIRF TBATA PWWP2B DDX21 MARCHF5 SFTPA2 VSTM4 SEC23IP PRDX3 DENND10 GHITM SNCG HNRNPH3 ARHGAP21 FRMPD2 MKX ANKRD30A GFRA1 PCGF5 CACUL1 LRRC20 PLEKHA1 PRLHR JAKMIP3 EXOSC1 ZWINT FBH1 NEUROG3 AGAP5 MCMBP SIRT1 CEP55 MRPL43 SORCS1 CSTF2T BORCS7 EMX2 TRUB1 GPR26 FZD8 SEMA4G GPR15LG OPN4 ANXA7 SFTPD DHX32 NDUFB8 PAX2 APBB1IP PGAM1 ANKRD1 SUV39H2 HECTD2 ZRANB1 MICU1 DNAJC12 ATE1 PPP2R2D RGR PCBD1 STN1 PRAP1 AKR1C4 KAT6B TM9SF3 ODAD2 FAM107B OLAH PIP4K2A CAMK1D ASCC1 FAM171A1 VCL SLC35G1 HK1 RGS10 ZNF438 SKIDA1 CCSER2 KIF5B MYOF HHEX ATRNL1 DNAJC1 SFTPA1 DKK1 PDCD11 WAPL ZNF518A WBP1L CHCHD1 MASTL LDB1 SLC18A3 TSPAN15 EBF3 MAP3K8 PDZD7 ATAD1 RASSF4 C10orf95 PDE6C MAPK8 PDLIM1 ARHGAP12 ZCCHC24 PARD3 RASGEF1A POFUT4 C10orf120 SPAG6 ADK DPYSL4 CCDC186 TUBAL3 IDE IKZF5 TLX1 OAT COMMD3 C10orf88 CCDC172 MINDY3 LOXL4 TFAM NMT2 PRKCQ FGFR2 GPR158 BAMBI VPS26A PRTFDC1 EIF4EBP2 CUEDC2 HTRA1 ADD3 AP3M1 ZEB1 DEPP1 CLRN3 CYP26A1 SLC18A2 ABLIM1 NRBF2 ATP5MK PLA2G12B DLG5 LOC124900286 UTF1 ARMH3 HABP2 NT5C2 LZTS2 VWA2 BNIP3 ASAH2 FAM53B SH2D4B CYP2C9 KIF11 BCCIP REEP3 CTNNA3 CYP26C1 AIFM2 BEND7 GSTO2 NKX6-2 SGPL1 PPIF ITIH2 BMI1 LIPF PYROXD2 LRIT1 CFAP46 ZNF32 P4HA1 ZNF25 FRAT2 ALDH18A1 SPMIP5 STAMBPL1 PPP3CB ZNF365 POLL DPCD TRDMT1 KIN EXOC6 IFIT2 CH25H PFKFB3 ECHS1 NET1 IDI1 PLAU ITGB1 TWNK RBP4 CREM ZNF239 MBL2 MTG1 HELLS BLOC1S2 PITX3 BUB3 PLCE1 ENTPD1 GPAM ANKRD16 CACNB2 SYNPO2L MACROH2A2 ADAM12 ARL5B STK32C FUOM DOCK1 MARCHF8 ZNF33B IFIT5 CNNM1 DNAJB12 SLC68A1 PSAP ZNF248 CSGALNACT2 DDX50 SORCS3 SLIT1 DNTT CCDC6 LRRTM3 TCF7L2 PTF1A COL17A1 CHST15 POLR3A USP54 SGMS1 KIF20B KCNK18 BMPR1A ARHGAP22 GLUD1 FGF8 MCU MMP21 AKR1C2 DUSP5 CFAP70 RNLS DYDC1 CALML5 DIP2C RAB18 GBF1 NRP1 CALY COL13A1 ATOH7 INPP5F TET1 XPNPEP1 BMS1 LHPP OGDHL IDI2 COMTD1 VIM SLC16A12 SRGN CPXM2 IFIT3 ARMC3 A1CF SUPV3L1 CYP2E1 WNT8B UCN3 SFXN2 UPF2 BTRC CCAR1 ACTR1A NEBL KNDC1 PAOX MORN4 DYDC2 PCGF6 CAMK2G CUZD1 ERLIN1

Column: nar_gkl529_gkl529_Supplementary_Table_1.xls-Chrom10_G4-HGNC
Caption: [Supplementary Material]
Genes (463): RHOBTB1 INPP5A PLCE1 MLLT10 EXOC6 ARHGAP12 CHAT TNKS2 DLG5 ATAD1 PPIF CYP2C18 ANK3 GATA3 TRIM8 CRTAC1 PNLIP NOLC1 NKX2-3 PAOX UBTD1 SMNDC1 SEC24C GDF2 CAMK2G NKX6-2 C1QL3 PLA2G12B FBXL15 SLC18A3 ADRB1 GLRX3 MKI67 HACD1 ACTR1A THNSL1 MMP21 PRDX3 STK32C HTRA1 ADK CTBP2 SFXN2 TRUB1 PCGF5 SFXN4 AKR1C3 VCL HIF1AN SGMS1 FAS SLIT1 PPRC1 PITX3 INA OR13A1 CYP2C9 PGAM1 NMT2 PFKP GFRA1 CYP2C8 SPOCK2 PLAU ABRAXAS2 CASP7 ARL5B PWWP2B PDLIM1 GPR158 ZNF32 SORCS3 IFIT5 ATE1 EXOSC1 SEPHS1 RTKN2 STN1 GRID1 CALHM3 AKR1C1 WNT8B ADD3 ZMIZ1 ZNF33A ABI1 PPP1R3C PARD3 SLC16A9 OLAH MCM10 SHTN1 BMS1 SFTPD ANXA7 SLK ACSL5 OAT AIFM2 CCSER2 FXYD4 RSU1 ZDHHC6 IL15RA EMX2 ENTPD1 CYP17A1 UTF1 RBM17 FFAR4 KAT6B OPALIN STAM ATRNL1 CALY LIPF SORCS1 MAT1A HERC4 KCNIP2 ADAM12 NUDT13 PIK3AP1 ZNF22 CAMK1D HPS1 NANOS1 ANKRD26 PDCD4 SUPV3L1 KIN KIFBP ENTPD7 ARL3 ST8SIA6 BAMBI RPS24 AP3M1 CACNB2 CHCHD1 CUEDC2 PALD1 SFTPA1 CUL2 PRF1 PLXDC2 SNCG NUDT5 CSTF2T HK1 RGR DIP2C FAM53B APBB1IP FZD8 TET1 ATP5MK ZNF488 ZNF248 LRRC20 PSAP ACADSB ATOH7 MARVELD1 PCBD1 NEBL NSUN6 PTF1A TCERG1L ITIH5 MYOF LRRTM3 DNMBP ECHDC3 ADAMTS14 CXCL12 TIAL1 GSTO1 DDIT4 ANKRD22 YME1L1 ERLIN1 PDSS1 PFKFB3 EPC1 CDH23 PDZD8 ITIH2 CPXM2 ZDHHC16 ABLIM1 PRAP1 GRK5 PSD ZWINT PKD2L1 RASGEF1A CDHR1 PNLIPRP1 ALOX5 FRMD4A MAP3K8 RBP4 FRAT1 VIM NDUFB8 CCNJ CNNM1 PDCD11 COX15 SHLD2 HPS6 KLF6 ZNF37A PANK1 PITRM1 IFIT1 CHST3 ERCC6 GPAM OIT3 CPN1 GDF10 NHLRC2 CYP26A1 KNDC1 LGI1 NODAL SHOC2 RET GSTO2 TACC2 LIPA ZNF239 ANKRD1 PDE6C NRBF2 PCDH15 BLNK CALHM1 KIF5B TYSND1 TWNK DCLRE1A DDX21 ODAD2 ACBD5 GOT1 NT5C2 FRMPD2 RRP12 PHYH NDST2 ATP5F1C DOCK1 PCGF6 ADRA2A TFAM CUBN TRDMT1 CYP26C1 BAG3 NPFFR1 LDB3 ZNF33B FGFR2 CYP2E1 ARHGAP19 BCCIP SLC18A2 UNC5B ITGA8 NFKB2 RPP30 ANKRD30A MTPAP RAB11FIP2 IPMK NEURL1 TUBGCP2 ABCC2 SH2D4B MYOZ1 LYZL1 LDB1 CNNM2 ADAM8 SEC31B VAX1 VENTX EIF3A HNRNPF PTPRE ZNF25 SCD MPP7 AKR1C4 SLC25A16 GHITM ZFAND4 ALDH18A1 GLUD1 PRTFDC1 DUSP29 DUSP5 TIMM23 IL2RA ANKRD2 KCNK18 COMMD3 MXI1 HTR7 CUZD1 FAM13C UBE2D1 ZFYVE27 ADGRA1 BMPR1A MICU1 INPP5F NRP1 ACTA2 EGR2 IDI1 VTI1A PIP4K2A USP54 NEUROG3 SAR1A IDE ZNF365 SEC23IP TUBAL3 GPR26 IFIT3 LBX1 MSRB2 NCOA4 POLL SUFU ARHGAP21 RUFY2 OPTN GDI2 DENND10 MBL2 CCDC3 CALML5 XPNPEP1 CH25H PRKG1 HNRNPH3 PDZD7 HECTD2 DNAJB12 ANXA11 DHTKD1 CCAR1 PRPF18 HSPA14 PTER TLX1 OPN4 TECTB ARHGAP22 SPAG6 GAD2 DNAJC1 ECHS1 LRRC18 LZTS2 LRIT1 ZNF511 WDR37 EIF4EBP2 PHYHIPL ARMC3 MASTL PNLIPRP2 COMTD1 SMC3 OGDHL AFAP1L2 SFRP5 BTRC VPS26A RBP3 CFAP70 ZMYND11 MYPN SFXN3 DKK1 CHUK MGMT DDX50 DHX32 RPP38 ANXA8 HABP2 OGA PPP3CB TACR2 FBH1 TDRD1 MMRN2 DPYSL4 MRPS16 CUTC ADARB2 GBF1 MYO3A SYNPO2L POLR3A HHEX CALML3 CALHM2 ELOVL3 PRLHR IFIT2 CTNNA3 SLC29A3 SVIL UROS ZRANB1 MACROH2A2 RGS10 ZNF485 PAPSS2 ZEB1 DNTT MRPL43 FRAT2 AKR1C2 KIF11 BLOC1S2 MSMB MINPP1 ITGB1 LOXL4 TAF5 TLL2 ASAH2 SLC35G1 ZNF503 PAX2 CYP2C19 BUB3 DNAJC12 POFUT4 MRC1 PRKCQ RASSF4 UCN3 IDI2 IKZF5 FBXW4 PPP2R2D NPM3 GTPBP4 FHIP2A HPSE2 BNIP3 NRAP

Column: nar_gkl529_gkl529_Supplementary_Table_1.xls-Chrom9_G4-Ensembl_ID
Caption: [Supplementary Material]
Genes (619): IGFBPL1 PGM5 DENND4C IFNW1 TAL2 MVB12B PAX5 GOLM1 TEX10 ANP32B KLF9 LCN1 VPS13A PKN3 SPATA31D3 TRAF1 FSD1L SCAI TMC1 NCS1 ERP44 ZMYND19 KCNV2 EXD3 LCN10 CLTA EQTN ZNF79 PIGO OR1N2 SPMIP6 LRSAM1 BRINP1 OR13D1 TLR4 GARNL3 NIPSNAP3A PBX3 PLPP7 BICD2 PAXX CDC14B TSTD2 MED27 VAV2 ZNF510 ARRDC1 ZNF189 AK3 ARPC5L TMEM252 CDC37L1 NOL6 NEK6 FRMD3 NR6A1 LCN15 HEMGN LAMC3 ALG2 TBC1D13 NTNG2 ANGPTL2 ADAMTSL1 TGFBR1 ALDH1A1 RPP25L GSN PDCD1LG2 CCL21 ZFP37 NFIL3 TPRN CCDC171 FBXW5 SPTLC1 TMOD1 OR1L4 MAPKAP1 WNK2 RECK GRIN1 COL27A1 OR13J1 KANK1 SHOC1 C9orf50 EEIG1 ABL1 PLPPR1 GPR107 FBP2 NPR2 SURF4 NR4A3 SLC71A2 OR5C1 PTGS1 SPIN1 UBE2R2 UHRF2 DMRT3 KIF12 TNFSF15 DPH7 NUDT2 DBH NAIF1 AKNA PNPLA7 SLC25A51 TOR2A ENTPD8 STOML2 TTLL11 FBXW2 SLC25A25 GPR21 HNRNPK GAPVD1 RFK TOR4A GNA14 SPAG8 SPOUT1 ZDHHC21 BARHL1 TMEM38B GNAQ NUP188 NTRK2 MRPL50 NSMF GFI1B DDX31 USP20 ADAMTS13 TSC1 LINGO2 MAMDC4 SPATA31E1 OR13F1 QRFP SUSD3 UGCG AUH ERCC6L2 WDR5 LHX6 PPP1R26 BRD3 IDNK GADD45G FAM120A PRRX2 OR1L1 SPATA6L IPPK PTGDS DOLK GOLGA2 SNAPC3 PHF2 PRSS3 NOTCH1 FOXD4L4 XPA CCDC180 ACO1 TJP2 STX17 UCK1 PALM2AKAP2 RAD23B UBQLN1 RAPGEF1 CREB3 LRRC19 TOR1B TRMT10B MRPS2 ZBTB43 SNAPC4 LOC730098 PLIN2 MPDZ AQP3 CAAP1 CD72 SMARCA2 UBAP2 CACFD1 RAB14 ZBTB6 PAPPA SETX EHMT1 NDOR1 PTPDC1 SAXO1 TRMO TMEM215 OSTF1 PRPF4 AK8 NUP214 FUT7 TRPM3 GABBR2 BAG1 PAEP KIAA1958 MLANA FANCC RALGDS STPG3 MYORG MTAP TLE1 UAP1L1 ROR2 ZNG1C OR13C8 SLC1A1 IL11RA C9orf152 PABIR1 SLC27A4 KLF4 PSAT1 RABGAP1 CCDC107 CLIC3 ASTN2 IFNK TNC TEK HABP4 C9orf72 ANAPC2 ECM2 AGTPBP1 INIP UNC13B TESK1 BBLN INVS TRPM6 AQP7 NACC2 RPS6 RORB SSNA1 PTGES2 FOCAD RLN2 TMEM268 SEC61B NR5A1 ADAMTSL2 DNM1 ATP6V1G1 ZER1 DNAJC25 ST6GALNAC6 TLE4 ABHD17B CIZ1 PSMD5 BRD10 ADGRD2 SEMA4D PHPT1 PTPN3 DOCK8 EPB41L4B SLC2A8 SLC44A1 OR1L3 DNAJA1 TPD52L3 KIF24 RC3H2 FNBP1 NINJ1 FIBCD1 CTSV IFNA6 SLC34A3 NIBAN2 OR13C4 CDKN2B ISCA1 AGPAT2 RALGPS1 APBA1 QSOX2 PRKACG BSPRY SURF1 POMT1 PLGRKT FRMPD1 TUBB4B NDUFB6 DOLPP1 GKAP1 FXN KIF27 DMAC1 AIF1L CDKN2A OLFML2A DIRAS2 CACNA1B ANXA1 JAK2 TBC1D2 SHC3 SPATA31G1 DPM2 CEMIP2 ASB6 NIPSNAP3B CNTNAP3 ST6GALNAC4 ZNF483 C9orf85 GBGT1 RANBP6 CKS2 ABITRAM OGN PHYHD1 IFNA2 ZDHHC12 LPAR1 DYNC2I2 C9orf40 GDA CDK9 RPL12 OR1L8 IFNA16 IARS1 FAM120AOS POLR1E SH3GL2 UBAP1 SH3GLB2 FPGS INSL4 GPSM1 OR1J1 TMEM8B GLE1 CEL SLC31A1 NOL8 PMPCA WHRN PTBP3 NELFB QNG1 POLE3 DCTN3 APTX RPL35 SYK RFX3 CORO2A GRIN3A HDHD3 SMC2 ASS1 ANKRD18A REXO4 PGAP4 DCAF10 OBP2A CENPP PTGES OBP2B CRB2 SLC46A2 TYRP1 LHX2 GLIPR2 VCP CER1 UBAC1 PTCH1 OMD C5 MED22 NMRK1 ODF2 OLFM1 RABEPK OR1Q1 FCN2 LRRC8A DAPK1 SAPCD2 ALAD ZNF169 RNF183 CARD9 TTC39B PTGR1 STOM PRXL2C SLC24A2 TXN LMX1B SIGMAR1 RPL7A ZCCHC7 OR1L6 IER5L SPTAN1 LURAP1L RRAGA BAAT ACER2 OR2K2 TUSC1 GCNT1 TTF1 INSL6 TAF1L LHX3 NXNL2 ZBTB5 SLC2A6 OR1N1 TOR1A FOXD4L3 SUSD1 SHB ALDH1B1 TTC16 CCL19 PSIP1 PPP3R2 PHF19 SLC31A2 SPACA9 ZFAND5 MORN5 NOXA1 MAMDC2 RASEF ENTPD2 SIT1 AK1 TMEM203 TRUB2 TNFSF8 MSANTD3 RBM18 HSPA5 LRRC26 FGD3 CAVIN4 ENG SH2D3C IFNA5 EXOSC2 IFNE ALDOB GOLGA1 NANS KLHL9 GRHPR CDK20 PCSK5 SMU1 STKLD1 URM1 ARHGEF39 SET ABCA2 TOPORS IFNA8 C9orf78 CCIN GBA2 FAM219A MRPL41 RUSC2 ACTL7B DMRTA1 ENDOG CHMP5 CTSL CARD19 ZNG1E CFAP77 ZNF484 ZNF462 DPP7 CYLC2 SPINK4 CNTRL HSD17B3 PUM3 NRARP ELP1 NFX1 CRAT BARX1 DCAF12 DENND1A ELAVL2 MUSK PTPRD GLIS3 PTPA PRDM12 CDK5RAP2 MAN1B1 HINT2 STXBP1 TRIM14 SMC5 FCN1 BNC2 HAUS6 DNAJB5 ZBTB26 ENTREP1 PIERCE1 SECISBP2 TPM2 TRIM32 PPP6C GALNT12 VLDLR NDUFA8 OR1K1 TUT7 IL33 NCBP1 RIGI CNTFR CDC26 SLC28A3 FBP1 C8G ABO EGFL7 TOMM5 SLC35D2 IFNB1 CTNNAL1 ASPN CAMSAP1 CERCAM KDM4C ZNF367 RCL1 MLLT3 DNAI1 ENTR1 RLN1 EDF1 DMRT2 MRRF OR13C9 PRUNE2 TRAF2 TMEM245 NTMT1 DIPK1B C9orf43 GTF3C5 LCN12 B4GALT1 GNE CD274 NPDC1 COL5A1 EXOSC3 PTRH1 TLN1 INPP5E DMRT1 TDRD7 HSDL2 CA9 STRBP AMBP RNF38 OR1J2 PSMB7 SARDH CARNMT1 ABCA1 PIP5KL1 SOHLH1 FAM78A MELK NAA35 SURF6 RABL6 GAS1 PIP5K1B ACTL7A MOB3B AOPEP LCN2 RNF20 IFT74 RMI1 RGS3 GTF3C4 DAB2IP FKTN

Column: nar_gkl529_gkl529_Supplementary_Table_1.xls-Chrom9_G4-HGNC
Caption: [Supplementary Material]
Genes (467): TOPORS STOML2 FKTN UAP1L1 FOXD4L3 OR13D1 GALT ARRDC1 IFNK STRBP TTF1 FANCC OR13F1 RLN2 SLC31A1 SLC2A8 PCSK5 GNA14 TRUB2 TOR1B PHF2 WDR5 ZNF189 C8G SNAPC3 MLLT3 DAB2IP DNM1 TNC GABBR2 DIRAS2 INSL4 TRAF1 HAUS6 FBP2 ELAVL2 ABL1 USP20 AUH PGM5 HSPA5 MED27 NPDC1 SMARCA2 PLIN2 UNC13B IFNB1 INVS GNG10 FOCAD MLANA EXOSC3 PUM3 RAPGEF1 ANKRD20A1 APTX UCK1 ZBTB6 FSD1L GOLM1 TGFBR1 OBP2B FBXW2 SLC27A4 SLC24A2 GOLGA1 CACNA1B AK1 ZNF484 CTNNAL1 TDRD7 HSDL2 SECISBP2 GKAP1 AGPAT2 GFI1B STX17 DCAF10 IL11RA OR13J1 RAD23B OR1J4 FRMPD1 UBAC1 TRMT10B ANP32B PSMD5 IFNW1 GDA IGFBPL1 NAA35 CDK9 ASB6 MAMDC2 ST6GALNAC4 NANS ZFAND5 OR1N1 RPL12 IFT74 CNTFR RANBP6 OR1L6 TPM2 SEMA4D ALDH1B1 TMOD1 OR1N2 RALGPS1 ANXA1 RNF20 PSMB7 CRB2 RNF38 SH3GL2 RALGDS CTSL ZNF79 LCN12 LHX6 GLIS3 OR1Q1 OMD LHX2 NDUFB6 CERCAM BSPRY POMT1 ENTPD2 KIAA1958 GTF3C4 ZNF510 CIZ1 ALDH1A1 ADAMTSL2 DNAI1 MRPL50 PHPT1 LCN2 WHRN NCS1 SLC1A1 SLC46A2 RABGAP1 DNAJB5 CEL DOCK8 RBM18 FBP1 BARX1 ECM2 DMRT3 PAPPA GBGT1 ZNF483 CARD9 RORB PTGS1 NACC2 SLC31A2 PIP5KL1 MELK SLC2A6 OR1L1 SPTAN1 B4GALT1 CCIN NDUFA8 PTGES PPP1R26 OR1L3 OR13C3 ZFP37 NUP188 TAF1L DBH OR5C1 GSN GTF3C5 STOM RPS6 MRPL41 OR1J1 ATP6V1G1 ZDHHC12 CDC26 ADGRD2 GCNT1 EHMT1 TLE1 TUT7 TAL2 PTPRD CTSV TUSC1 ENDOG PRRX2 SSNA1 IFNA8 SNAPC4 NR5A1 MRPS2 IER5L SPAG8 ZCCHC7 DOLK VCP MUSK NFIL3 FIBCD1 ZNF367 AQP3 ASPN GRIN1 DPP7 GAS1 S1PR3 GNE IFNA5 PTPA GALNT12 PAEP VLDLR PSAT1 MYORG DPM2 SPTLC1 PMPCA SHC3 OR1J2 PTBP3 TMEFF1 TMEM38B FRMD3 CCDC183 C5 KIF12 GBA2 DMRTA1 MOB3B FCN1 OR13C8 ZBTB43 PIGO SPINK4 FNBP1 RCL1 CDC37L1 PTCH1 NOL8 OR2S2 ANAPC2 UGCG XPA ACTL7A ROR2 BNC2 TOR1A COL27A1 EDF1 TRIM32 NR4A3 TRPM6 RPL7A OR1K1 SH2D3C MAPKAP1 RFK HEMGN SMC2 SARDH NUP214 SURF1 CLIC3 RASEF CDC14B SLC25A51 GARNL3 OR1L8 OR13C2 TJP2 UBE2R2 TMC1 SLC35D2 FUT7 DOLPP1 BARHL1 ZNG1A ZMYND19 SYK ALAD PALM2AKAP2 TRAF2 PAX5 EPB41L4B IFNA14 NUDT2 SUSD1 BAG1 ISCA1 SETX NINJ1 PTPDC1 NDOR1 CA9 RLN1 TLE4 CRAT NTNG2 CER1 PHF19 GPR21 GADD45G RRAGA UHRF2 RFX3 AKNA SMC5 REXO4 OR2K2 PRUNE2 ORM1 ACER2 MRRF UBQLN1 OR1B1 PRDM12 IFNA2 SH3GLB2 CCL21 ASTN2 PTGDS KLHL9 SHB ELP1 GRHPR FCN2 LHX3 OLFML2A PHYHD1 RIGI PTPN3 ANGPTL2 ACO1 ALG2 CNTNAP3 POLE3 BRD10 DAPK1 NEK6 TEX10 NOL6 ASS1 ABCA2 TESK1 FANCG OBP2A CDK5RAP2 ADAMTS13 KIF27 INSL6 IARS1 ACTL7B NTRK2 BAAT OR13C4 TXN ZBTB5 RPL35 SMU1 MPDZ RUSC2 NIPSNAP3A CD72 IFNA1 FXN CCL27 EXOSC2 DYNC2I2 GRIN3A HNRNPK PRKACG NOTCH1 PPP3R2 ALDOB SIGMAR1 CD274 HDHD3 PTGES2 SUSD3 CKS2 VPS13A TEK APBA1 ABO MTAP TRIM14 OGN BRD3 PBX3 CDKN2B DCAF12 AQP7 DMRT2 ZBTB26 TTC16 NCBP1 TSC1 UBAP1 OR13C9 PSIP1 GOLGA2 MAN1B1 PKN3 KCNV2 NR6A1 DMRT1 CDKN2A NSMF PTGR1 OR1L4 HINT2 CAMSAP1 PPP6C DDX31 SURF6 ZDHHC21 COL5A1 JAK2 PRPF4 SURF4 DCTN3 TBC1D2 ARPC5L LRRC19 TYRP1 GNAQ CEMIP2 LRSAM1 HSD17B3 SLC28A3 TNFSF8 NOXA1 FBXW5 RECK INPP5E CYLC2 CORO2A ERP44 NIPSNAP3B NPR2 ABCA1 HABP4 CCL19 RAB14 EGFL7 RC3H2 LCN1 SLC44A1 AMBP SLC34A3 PDCD1LG2 KLF4 IFNA6 FPGS DENND1A CLTA

Column: nar_gkl529_gkl529_Supplementary_Table_1.xls-Chrom8_G4-Ensembl_ID
Caption: [Supplementary Material]
Genes (529): E2F5 SBSPON DEFB103B REEP4 TSNARE1 DPY19L4 LSM1 SLC7A13 CDCA2 CHRNA6 WASHC5 GML COPS5 NIPAL2 NAT2 OPRK1 PRSS55 CLU LYPD2 BAALC SGCZ MCMDC2 NCOA2 NAT1 ARHGEF10 SNTG1 CCDC25 CLN8 RP1L1 KIFC2 DOCK5 KCNV1 COL22A1 PEX2 ZFHX4 RAD21 THAP1 OR4F21 CYP11B1 DGAT1 TMEM68 C8orf76 FGF17 PAG1 CRISPLD1 OPLAH RHOBTB2 COLEC10 EEF1D HOOK3 SQLE KCNQ3 WDR97 FAM135B PPP1R16A FAM167A TMEM74 ADGRA2 MICU3 LYNX1 RRM2B TMEM65 PLPP5 DPYS HNF4G CA13 SARAF VPS13B TNFRSF10D LOXL2 DLC1 ADAM28 AP3M2 VCPIP1 DEFB4A HTRA4 ODF1 NDUFAF6 PSKH2 GOT1L1 ARFGEF1 ZNF250 ERICH1 DDHD2 LACTB2 RNF170 ENY2 FAM110B CIBAR1 DCAF13 SDCBP RIPK2 KBTBD11 PPP3CC CHCHD7 ENPP2 TRPA1 AZIN1 TRIM35 ABRA ADHFE1 GOLGA7 TMEM70 NCALD OXR1 FAM91A1 CSMD3 ZNF16 DEFB104A COMMD5 MSR1 RPL8 GSDMC NEFM SPAG11A TNFRSF10C PSD3 MRPL13 DEFB105A DEFB103A BIN3 C8orf34 TYW2 SLC26A7 MOS PPP2CB KIF13B ASAH1 PTK2B RUNX1T1 GEM TOP1MT IDO2 PXDNL ZDHHC2 LY96 NBN FBXL6 CYP11B2 ADAMDEC1 UTP23 GFUS UBXN8 PMP2 SDC2 ZNF7 TERF1 PLPBP DUSP26 RPL30 DEPTOR CHRNA2 PUF60 NPM2 TTI2 DEFA4 SACK1A PDP1 PDLIM2 PIWIL2 ATP6V1B2 AGPAT5 TTPA GATA4 RECQL4 IKBKB RIDA KCNS2 ZNF706 ELOC ZFAND1 ANKRD46 FGFR1 POLB ZC2HC1A CPSF1 GFRA2 RAB11FIP1 SLURP1 ASAP1 TACC1 CHRAC1 CHD7 SLC25A37 COL14A1 PHYHIP DENND3 ZNF572 MTMR9 CCN3 CYP7B1 RBPMS EBAG9 WRN TMEM71 TRHR BHLHE22 EGR3 ESCO2 POFUT3 RP1 SLC35G3 SNX16 NKAIN3 NSD3 INTS10 MED30 HEY1 RDH10 GDF6 ATP6V0D2 NRBP2 POMK LYPLA1 ZNF623 PURG FZD3 DNAAF11 IMPA1 STK3 ATAD2 TSPYL5 RB1CC1 VPS37A CHMP7 SOX17 CNBD1 SLC20A2 STMN4 NAPRT ALKAL1 MTSS1 BMP1 ANGPT1 SULF1 FOXH1 EXT1 ATP6V1C1 TAF2 RBM12B SLC30A8 TMEM67 MSRA FABP4 ELP3 EIF4EBP1 TG AGO2 DMTN LPL ADRA1A LRRCC1 SLC39A4 IL7 XKR6 CDH17 BLK SLC7A2 MYC SLC33A2 DOK2 ADCY8 THEM6 ZNF707 DSCC1 CYC1 RNF139 ERI1 PCMTD1 EXOSC4 ANXA13 ZMAT4 ADAM2 EFR3A SCRIB CTSB MTBP OTUD6B SGK3 EIF3E PTK2 PRDM14 NSMAF PREX2 LZTS1 ZFP41 CNOT7 VDAC3 ZNF596 MAL2 FDFT1 SNX31 SDR16C5 ZFPM2 TRIM55 HAS2 LY6D CCNE2 SAMD12 VIRMA DEFB106B CRH TP53INP1 TRIB1 CSMD1 NSMCE2 SCARA5 CHRNB3 KLF10 FHIP2B LONRF1 PBK IDO1 PLEKHF2 TCIM TRAM1 PABPC1 CA1 ADRB3 NTAQ1 SYBU UQCRB TDRP TPD52 SMIM19 MTERF3 RGS22 LETM2 RGS20 ZFAT KAT6A KCNB2 CLXN DEFB106A C8orf48 TRPS1 SLC18A1 DECR1 COX6C TOX ZNF395 PKIA NKX3-1 TUSC3 TNFRSF11B DEFB1 TATDN1 RALYL MAFA TNFRSF10B MRPS28 STAU2 GDAP1 CNGB3 MYOM2 CSPP1 UBE2V2 SPAG11B GPT ANK1 STAR MMP16 TNFRSF10A GNRH1 HSF1 CA8 PARP10 PLEC MAPK15 CPA6 RHPN1 CPNE3 PDGFRL PHF20L1 POLR3D GINS4 NDRG1 OSGIN2 CTHRC1 DCTN6 ASH2L PLAG1 KHDRBS3 FGF20 SFTPC INTS9 PEBP4 RAB2A DNAJC5B PPP1R42 GTF2E2 MRPL15 ZC3H3 PENK LGI3 TCEA1 TEX15 ASPH MFHAS1 CYP7A1 CLVS1 ZNF696 ANGPT2 ADAM9 C8orf33 ADCK5 RNF122 SHARPIN TONSL VPS28 DERL1 CPQ ENTPD4 ADAM18 DEFA6 LY6H SPAG1 EXTL3 LEPROTL1 MAF1 GGH ADAM7 BPNT2 MAK16 STMN2 CSGALNACT1 ARMC1 VXN KCTD9 GRHL2 DKK4 LRP12 NRG1 FZD6 ST18 NUDCD1 ERLIN2 LY6E SACK1H SCARA3 GRINA BRF2 ARC SORBS3 SLC39A14 PPP1R3B UBR5 CALB1 LRATD2 ZNF703 ERICH5 YWHAZ DUSP4 TBC1D31 POLR2K RRS1 PIP4P2 CHMP4C RSPO2 RNF19A SOX7 CCAR2 ZFTRAF1 PLAT RPL7 DEFA5 XPO7 MCPH1 POTEA POP1 RAD54B TNKS STC1 ZHX2 CA3 MATN2 TIGD5 EIF3H SLA SLC52A2 NECAB1 FBXO32 UNC5D NKX6-3 MTFR1 BNIP3L SNTB1 DEFB104B FNTA DPYSL2 BAG4 CA2 SNAI2 TM2D2 FBXO25 GSR ATP6V1H EMC2 LRRC14 DCSTAMP SLC25A32 MSC HMBOX1 NDUFB9 PTP4A3 SH2D4A MTDH GPAT4 DEFB105B SPATC1 PNOC EYA1 ZHX1 FGL1 MCM4 RMDN1 RPS20 ADGRB1 PSCA PCM1 PTDSS1 SFRP1 FABP5 LAPTM4B CCN4 TGS1 UBE2W PYCR3 EPHX2

Column: nar_gkl529_gkl529_Supplementary_Table_1.xls-Chrom8_G4-HGNC
Caption: [Supplementary Material]
Genes (379): SPAG1 TONSL PTK2B KCNQ3 SNTB1 SLC20A2 GDAP1 CHRNA6 MYC CCAR2 AZIN1 DCTN6 NCALD SLC26A7 RRM2B POLR2K MAK16 COL22A1 GNRH1 KCNS2 SLURP1 ZFAT SLA PPP1R3B PRDM14 EEF1D TNKS RB1CC1 NBN ZNF596 MCM4 GPT CA1 ELOC CNOT7 ASAP1 UQCRB DKK4 SLC52A2 TUSC3 ADGRA2 CHRNA2 NDRG1 PLPBP NSMAF ADAM18 FBXL6 EXT1 NCOA2 DMTN COX6C RBPMS LY6H RPL8 FZD3 DPYSL2 CTHRC1 ARC DCAF13 CHRAC1 DEFA4 HTRA4 TRPS1 BIN3 CALB1 ZNF16 BNIP3L CA3 MATN2 SGK3 RAD54B RIDA RHOBTB2 TATDN1 DLC1 NSD3 TNFRSF10B SQLE PLAT ZNF250 ZNF395 PURG LAPTM4B MSC ZNF7 VDAC3 TRIM35 TPD52 SCARA3 RGS20 CNGB3 GRINA BOP1 CEBPD HSF1 LRRC14 MTSS1 GOLGA7 FZD6 TP53INP1 STC1 MSRA PIWIL2 KLF10 IL7 LYPLA1 ADCY8 DEFA6 CTSB RECQL4 PSKH2 PENK GLI4 TRAM1 GDF6 TIGD5 FBXO32 THAP1 SPAG11B SCRT1 SLC7A13 IDO1 DNAAF11 RHPN1 KCNB2 PTDSS1 DEFA5 CCN4 WRN ST18 LOXL2 CYP7A1 ADHFE1 LGI3 CSMD3 LY96 TNFRSF10D ELP3 DECR1 GTF2E2 TNFRSF11B TACC1 HAS2 CDH17 SNTG1 CHRNB3 FGL1 CRISPLD1 LSM1 FNTA VCPIP1 FABP5 SULF1 PPP2CB XPO7 FGF20 LACTB2 COLEC10 AGO2 CYP11B2 E2F5 VPS28 CYC1 ZNF623 PNOC MTBP PCM1 OXR1 GFRA2 ANGPT1 NDUFB9 RNF122 BHLHE22 GGH DUSP4 DOCK5 DERL1 CPNE3 PRKDC PARP10 GSR CPSF1 SPATC1 POLR3D DPYS RIPK2 ADAM2 RAB2A PSCA GSDMC EBAG9 SCRIB EXOSC4 NRG1 LYN CYP11B1 BLK ADRA1A HEY1 KHDRBS3 LYNX1 CPA6 PREX2 CDCA2 LRP12 TRIB1 MOS STK3 EIF3H PDGFRL DEPTOR PHF20L1 RDH10 RGS22 RNF19A ZNF572 SDC2 GFUS PLAG1 MYOM2 EXTL3 UNC5D ADAMDEC1 MRPL13 PEX2 GEM POFUT3 STAR SLC18A1 GATA4 ADAM7 TRHR ANXA13 PLEC ADCK5 LEPROTL1 PHYHIP TNFRSF10C TNFRSF10A KAT6A IMPA1 ADAM28 MAFA DCSTAMP TRIM55 PMP2 ATP6V1H CLN8 ARHGEF10 ARFGEF1 ATP6V1B2 AP3M2 ZDHHC2 SLC7A2 FBXO25 ATP6V1C1 SLC35G5 TTPA FABP4 CRH RP1L1 KCTD9 PBK COPS5 RPS20 RRS1 RUNX1T1 DGAT1 SFRP1 STMN2 LY6D POP1 ARMC1 CLU TAF2 RAD21 SOX7 UBE2V2 AGPAT5 ANGPT2 EPHX2 RP1 NAT2 MICU3 RNF139 ZFPM2 LETM2 PKIA MAL2 MRPL15 MRPS28 CHD7 ASH2L BRF2 BMP1 LZTS1 FGFR1 EGR3 SNAI2 FDFT1 FOXH1 PPP1R16A TEX15 IKBKB ERLIN2 DDHD2 ESCO2 NUDCD1 ATAD2 MED30 TOP1MT ANK1 DEFA1 CA13 ODF1 HOOK3 ADGRB1 CA2 SOX17 NEFL ADAM9 ADRB3 PLEKHF2 ENTPD4 YWHAZ SH2D4A SDCBP OPRK1 ASAH1 KCNV1 PTP4A3 TCEA1 CYP7B1 ZHX2 MCPH1 MMP16 EMC2 TERF1 PABPC1 DOK2 ZFHX4 RPL7 NECAB1 NEFM TRPA1 CCNE2 EIF4EBP1 NRBP2 DNAJC5B NPBWR1 OPLAH SAMD12 TSPYL5 LPL TGS1 PTK2 SFTPC HNF4G GML LYPD2 MSR1 RPL30 LY6E SGCZ PPP2R2A MTMR9 BAG4 COMMD5 SLC39A4 EYA1 TG MFHAS1 NAT1 ATP6V0D2 CA8 SLC30A8 PYCR3 DEFB103A POLB

Column: nar_gkl529_gkl529_Supplementary_Table_1.xls-Chrom7_G4-Ensembl_ID
Caption: [Supplementary Material]
Genes (663): DBF4 GIMAP2 CPVL EEPD1 AGAP3 CHCHD3 EPO IKZF1 ABCA13 SLC37A3 CNOT4 POLM BBS9 NPTX2 GAL3ST4 TOMM7 MOGAT3 KRIT1 GIMAP8 SBDS MPLKIP SEMA3E PDAP1 SCRN1 RARRES2 ZNF282 NT5C3A ZP3 GIMAP5 CYP2W1 CAPZA2 SVOPL SDK1 SLC26A5 TRAPPC14 ZNF12 CHST12 NAPEPLD FGL2 GNA12 ZMIZ2 NSUN5 SLC13A1 HOXA1 C1GALT1 LEP LRWD1 DGKB PPP1R35 MNX1 COXFA4 ELN ZNF394 FEZF1 CYP3A43 AUTS2 GARIN1B LANCL2 STEAP1 NUDCD3 NAMPT CDK6 MTERF1 AKR1D1 STX1A ASB4 MKRN1 GRB10 PUS7 TWIST1 DDC CCDC126 AKR1B1 COPG2 PRKAG2 EPHA1 RHEB RFC2 IL6 RADIL EXOC4 TRPV6 ZNF713 RASA4 CALN1 TRIM50 TRIM4 CCDC146 TFR2 SNX10 OGDH CPA5 CCT6A PPIA GRM3 DMTF1 TRRAP GTF2IRD1 UFSP1 FASTKD4 ZYX GTPBP10 GSAP PIP OR9A2 PLEKHA8 PAX4 CCL26 NRCAM BZW2 PTPN12 DNAJB9 RAC1 TMEM176A TMEM184A TBX20 ADCY1 RAB19 EIF4H DNAJB6 CAMK2B SGCE PLOD3 IGFBP1 PNPLA8 SND1 ADAM22 SNX13 ANKMY2 CBX3 TBL2 STK31 CALCR HOXA11 ZNF775 BRAT1 TAS2R4 CHCHD2 PDK4 WNT2 HDAC9 KEL VGF VPS41 SMO STK17A BET1 TAF6 KLRG2 TFEC CYTH3 PTCD1 CEP41 PPP1R3A ZNF800 AOC1 ZCWPW1 VKORC1L1 KCND2 HUS1 STARD3NL CYP3A4 EIF2AK1 DLD AKR1B10 GJC3 PSMC2 MAGI2 PKD1L1 ABCB5 SAMTOR SLC12A9 MATCAP2 HOXA5 AVL9 TMEM130 GNG11 MDFIC CCZ1B TAS2R16 IMPDH1 ATXN7L1 SHH SLC25A13 PAXIP1 SP8 RBM33 INHBA CADPS2 GIGYF1 GPNMB ACTR3B ITPRID1 IGF2BP3 CYP3A5 TRA2A DTX2 NPC1L1 LHFPL3 FAM131B ASB10 ELAPOR2 FBXL18 CYREN ZNF746 HILPDA ZNF398 BUD23 RBM28 OSBPL3 LAMB4 NDUFB2 ZKSCAN5 TMEM168 CPA1 GARS1 TRIM24 NEUROD6 MRM2 TMEM60 WNT16 EN2 SLC26A4 STYXL1 FZD9 IQCE ITGB8 NUP205 STRIP2 CYP51A1 TRIP6 SPMIP4 FAM3C ELMO1 ARF5 MIOS MALSU1 SEPTIN7 AGBL3 CTTNBP2 JAZF1 TRPV5 FERD3L BLVRA AOAH DYNC1I1 VPS50 DBNL POLR1F SAMD9L MAFK PGAM2 DAGLB CLDN3 PTPRN2 AHR KCP HIBADH ICA1 CPA2 ING3 HECW1 RP9 CDK5 GPR146 FAM180A PSPH GSDME ABHD11 HYCC1 ASNS GCK TRIM73 AZGP1 MOSPD3 CYCS ZNHIT1 TMEM140 CACNA2D1 SLC4A2 ACHE CREB3L2 CHPF2 ORC5 AHCYL2 GHRHR UBE3C GTF2IRD2 HOXA2 ZAN RUNDC3B ZKSCAN1 CFTR MCM7 PURB METTL27 ZNF273 ACTB RPA3 GPR37 GLCCI1 AASS COL26A1 XRCC2 CAV2 BAZ1B CPA4 NIPSNAP2 SEMA3A LIMK1 HEPACAM2 HIPK2 AGFG2 KLHL7 MEST VIPR2 TNS3 IFRD1 C7orf33 KRABD3 RSPH10B DNAJC30 VOPP1 SUMF2 MDH2 THAP5 STEAP2 ADCK2 ZC3HAV1 ZNF680 NFE2L3 ZNF467 GLI3 NOM1 LRRC17 MINDY4 ABCF2 MICALL2 TBXAS1 AMZ1 COBL FZD1 BPGM VWC2 NYAP1 PRR15 SERPINE1 CDHR3 PIK3CG GNB2 HSPB1 POLD2 CPED1 MRPL32 TMEM196 LUC7L2 ZNF92 TFPI2 PPP1R17 RELN SEC61G PTN ABCB8 SRPK2 HOXA6 GALNT11 ZNF107 AMPH MEOX2 EVX1 SLC25A40 CAV1 CUL1 EPDR1 LRRC61 SYPL1 STRA8 EZH2 MRPS24 SP4 MACC1 RBAK SSC4D MRPS33 TSPAN13 POLR2J KCNH2 TAS2R3 YKT6 UBE2D4 FAM221A FBXL13 ESYT2 CFAP69 SEM1 PEX1 GGCT CHRM2 SEMA3C AGMO TRIM74 ARHGEF5 TMEM176B GIMAP7 TAC1 FKBP6 SLC26A3 ZSCAN21 HOXA7 BMPER HOXA4 CRHR2 CNTNAP2 HERPUD2 TMEM106B ACTL6B ABCB1 CREB5 CLDN15 ARPC1B BCL7B AGR2 EPHB6 CLDN12 TTYH3 GUSB SDHAF3 KBTBD2 IFT22 TMEM120A GIMAP4 GATAD1 EGFR OPN1SW POMZP3 POR DGKI MYL7 AKAP9 BHLHA15 PRKRIP1 NXPH1 DPP6 PMS2 PHF14 WASL CASP2 H2AZ2 ORAI2 ALKBH4 HTR5A NRF1 RNF32 CCZ1 TMEM139 LAT2 ARL4A FAM220A TPST1 PDIA4 KDELR2 TMEM248 HOXA13 ADAP1 NPY SMURF1 ZNF138 HGF BRAF TRIM56 KMT2E SEPTIN14 LMTK2 SLC13A4 DUS4L RAMP3 PCOLCE AGR3 SPAM1 CLDN4 ZNF655 CPSF4 ATP6V0A4 SUGCT VSTM2A TSPAN12 HYAL4 HNRNPA2B1 MAD1L1 FSCN1 YWHAG CRYGN MKLN1 NPSR1 GNAI1 ST7 RNF216 IRF5 LRGUK ANLN RABGEF1 POP7 TSC22D4 INTS15 CCM2 NDUFA5 ZNF777 FSCN3 FAM20C HBP1 TAX1BP1 CBLL1 MTURN GCC1 CHLSN GPR85 TMEM243 CCDC136 LSM5 ASL EIF3B RSBN1L TAS2R5 FOXP2 BRI3 TCAF1 GNGT1 PTPRZ1 ZNF679 PMPCB RINT1 SPACDR ZC3HAV1L RSPH10B2 IGFBP3 BCAP29 FKBP14 ARMC10 MEPCE DYNC2I1 NME8 LSM8 PILRA LRRN3 CLCN1 WIPI2 ZNF804B PSMG3 BUD31 CDK14 KLHDC10 RNF133 MLXIPL LAMB1 ZFAND2A IFT56 WDR86 HOXA3 FKBP9 ZNF277 GPR22 AIMP2 GALNTL5 KMT2C IMMP2L ANKRD7 URGCP SLC29A4 CALD1 DLX5 TMUB1 SKAP2 TEX47 PON2 NUDT1 LSMEM1 PSMA2 GPER1 PRKAR1B SUN3 ADCYAP1R1 CDK13 ZC3HC1 STAG3 DOCK4 HIP1 CYP3A7 NCAPG2 SEMA3D FIGNL1 CD36 PON3 UBE2H CDCA7L COL1A2 SOSTDC1 LFNG ZNF3 BAIAP2L1 NAT16 C7orf25 GPR141 CLIP2 PDE1C RHBDD2 DDX56 TCAF2 ZNF786 PRKAR2B NOS3 PRSS37 DNAH11 ABCB4 HOXA9 PON1 WDR91 FASTK TMED4 NCF1 AEBP1 ASZ1 NPVF PARP12 CALU LAMTOR4 ATP6V1F PHKG1 CCL24 TNPO3 MTPN ZNRF2 TYW1 AP1S1 GALNT17 EPHB4 ZPBP SSBP1 OCM2 METTL2B CASD1 TSPAN33 FBXO24 TES COG5 CROT SNX8 RALA RBM48 CARD11 SMARCD3 SFRP4 IQUB SPDYE1 GRM8 INSIG1 SSMEM1 NUP42 MYO1G SRI TMEM270 PHTF2 TMEM209 MYL10
